Paper: PMC6880644
Gene lists read by software from the paper's tables and supplementary files (Rummagene). Names were converted to human gene symbols, whatever the organism studied; row order is not kept.

Column: medscimonit-25-8777.nxml--Node_name
Caption: E-box-binding homeobox 1, THBS 1 (thrombospondin-1), CDK6 (cyclin-dependent kinase 6), TNS1 (tensin-1) (Figure 6B, **Table 4**)  The rank of hub genes via various of situationsMYCCTGFTGFBR2TGFBR1SERPINE1KRASZEB1THBS1CDK6TNS1COL1A1FOXO1FOXO3DICER1CXCR4MUC1IGFBP5LAMC1CALUSTC2FSTL3SOCS3FBXW7FBN2KLF5PRKAA1PRRX1TGFBICOL5A2PPP2R5ECASP2SERPINH1TXNIPPRDM1B2MCTNND1APAF1SIN3BFNBP1LDLRFRKMYO6SESN2RAB27ARAB34CLOCKPERPCALM2RARGWASF2MBNL1MYOCDFAM46APRKAR1ACITED2PPP1R10PPP1R9BPTBP2P4HA2GALNT6FBXL7MUC17RER1AMOTL1SPAG9SIRPAAHCYL2HIGD1APHACTR2MSL2AFF1TMF1C4orf19STRN4BBXSPATA5UBE4BPRDM16C10orf10OPTNTSPAN12FNDC3BEDEM3CCNT2NHLRC3NFYA
Genes (86): PERP LDLR MYOCD SIN3B RAB27A THBS1 FSTL3 DEPP1 CLOCK FBN2 PRKAA1 GALNT6 MYO6 KLF5 PTBP2 OPTN AFF1 CASP2 MUC1 PHACTR2 CALM2 MUC17 CDK6 COL1A1 SPAG9 MSL2 SIRPA TGFBR1 PPP1R9B CALU CTNND1 FBXL7 TSPAN12 IGFBP5 TENT5A B2M DICER1 PGCKA1 TXNIP P4HA2 EDEM3 STRN4 CXCR4 BBX WASF2 LAMC1 PPP2R5E TNS1 FNBP1 PRRX1 MYC SESN2 SERPINH1 COL5A2 FRK TGFBI MBNL1 SERPINE1 ZEB1 KRAS PPP1R10 RARG NFYA CCNT2 CITED2 CCN2 PRKAR1A AFG2A NHLRC3 APAF1 PRDM1 FBXW7 TMF1 SOCS3 AHCYL2 AMOTL1 FNDC3B STC2 FOXO3 FOXO1 TGFBR2 UBE4B HIGD1A PRDM16 RAB34 RER1
